Paper: PMC4169255
Source: Rummagene, which extracts columns of genes from supplementary tables. Genes are given as human symbols even where the study used another organism, and not in the table's order.

Column: 1472-6890-14-39.nxml--Antibody
Caption: immunohistochemistry instrument (Vision-Biosystem, Menarini, Florence, Italy). Antibody dilutions and source are shown in Table **2**  Description of antibodies and dilutions utilized for immunohistochemistryCD3CD4CD8CD20CD68CD123CD163GATA-3FOXP3T-betGranzymeCD117
Genes (8): KIT, TBX21, CD4, IL3RA, CD8A, CD163, CD68, FOXP3
